Paper: PMC9240405
Gene lists read by software from the paper's tables and supplementary files (Rummagene). Names were converted to human gene symbols, whatever the organism studied; row order is not kept.

Column: jop-25-2-88.nxml--Genes
Caption: and their roles associated with H. pylori-induced DNA methylation of GC are shown in **Table 1**  Classification of the genes associated with H. pylori-induced DNA methylation in GCPTENp41ARCTHBDMAP1LC3AUSF1, USF2CX32, CX43TFF2HAND1RUNX3FLNWWOXCDH1HRASLSCDKN2ACYLDLOXMGMTCOX-2GATA4, GATA5FOXD3ATG16L1MHL1VEZT
Genes (18): PTGS2 MAP1LC3A CDKN2A VEZT FLNA WWOX HAND1 LOX CDH1 MGMT TFF2 PLAAT1 RUNX3 CYLD PTEN ATG16L1 FOXD3 THBD
